Paper: PMC5206905
Gene lists read by software from the paper's tables and supplementary files (Rummagene). Names were converted to human gene symbols, whatever the organism studied; row order is not kept.

Column: NIHMS838612-supplement-supp_tables.xlsx-Table_S3-Supplementary_Table_3_Permutation_analysis_across_all_cancers_for_chrX_genes_with_higher_frequencies_of_silent_mutations_in_male_cancers
Caption: across 21 tumor types from The Cancer Genome Atlas (TCGA) and Broad Institute datasets (**Supplementary Table 1**)
Genes (691): MCTS1 MOSPD2 WDR45 MAOB RBM41 VCF2 PRDX4 USP27X ALAS2 SRPX2 CCDC120 PGK1 MED12 HCFC1 TSR2 SSX3 GTPBP6 ZNF280C SYAP1 OPHN1 ARMCX2 SEPTIN6 TENM1 ZFX OTUD6A CCNB3 RLIM GPRASP3 SLC16A2 DNAAF6 VCX PIGA PLP2 CHST7 STEEP1 ASMT MTMR1 PFKFB1 ABCB7 NHSL2 ZC3H12B GDPD2 BTK CFAP47 VCX3B ZNF182 TCEAL7 AWAT2 TLR7 DLG3 GRIA3 GATA1 GABRE AKAP17A XKRX RAB41 WDR44 GPR143 PIM2 H2BW2 SPRY3 P2RY10 PLP1 POLA1 PIN4 APOO PRICKLE3 TBL1X NONO EDA KIAA1210 FAM9C SPANXN5 KCND1 LRCH2 TSPAN7 STARD8 ACOT9 CHRDL1 XK THOC2 MBTPS2 TFE3 FRMPD3 NKRF AMOT TIMP1 RBBP7 REPS2 XIAP CDX4 ZIC3 HAUS7 AFF2 MAGEH1 NYX DYNLT3 NKAP MAP7D2 FANCB MXRA5 SLITRK2 FOXP3 C1GALT1C1 RBMX AMELX DACH2 PAGE4 XPNPEP2 H2AP GPR119 AGTR2 SPIN2B ANOS1 SCML2 FGD1 SLC35A2 LUZP4 PCYT1B SYTL5 HPRT1 KDM5C EFNB1 CXCR3 PNMA5 TFDP3 SLC25A53 TNMD GRPR EFHC2 OPN1MW RAP2C FOXO4 MAGEC3 IRS4 WNK3 CFP IRAK1 CUL4B TBC1D25 RRAGB CLTRN SPIN4 SMS ZDHHC9 ACSL4 ZNF157 KLHL4 VMA21 PSMD10 NLGN3 DCAF12L1 MAGEE2 ATG4A RPS6KA6 POU3F4 SLC6A14 PCDH19 SSX1 FAM47C ARSH TGIF2LX MORF4L2 VGLL1 POF1B CHM FAM50A GNG5B GLUD2 TENT5D GCNA RGN TSPAN6 USP26 MAGEA6 SLC38A5 WAS PJA1 ARMCX6 FLNA PTCHD1 SOX3 RHOXF2 MCF2 COL4A5 ITM2A FAAH2 CNKSR2 IL13RA2 CTAG2 NOX1 RPS4X HDAC6 DCX ZNF449 CT47B1 ELK1 HCCS CD99L2 CT55 CYLC1 ARMCX3 RBMX2 SERPINA7 MAGEA3 RPA4 GRIPAP1 CXorf66 RPGR GPRASP2 FAM47A RPL39 GPKOW ERCC6L ARSF NSDHL PAGE2B HSD17B10 KIF4A NCBP2L UXT MAGEB18 ARR3 LPAR4 SAT1 AIFM1 TMEM164 GPRASP1 RBM3 GABRA3 ARX GPR101 F9 CASK HNRNPH2 CHIC1 VBP1 RPS6KA3 TXLNG RS1 SATL1 PAGE3 TASL MAGEA8 SH2D1A SYN1 IKBKG GPR173 MAGEC2 ZXDB GPR34 DMD ELF4 CETN2 TMLHE ZXDA TCEAL1 ZNF81 PDZD11 JADE3 ARL13A VSIG1 SLC9A6 MAGEA10 FGF16 TAF9B TEX13A PPEF1 CDKL5 ARHGEF9 CXorf38 DDX53 PRPS2 BEX3 OCRL ATXN3L STAG2 GDI1 MAGEB4 OGT ATP11C UTP14A TMEM47 ATP6AP1 UBL4A GABRQ SYTL4 OTUD5 ASB9 VEGFD FRMPD4 TEX13B PGRMC1 SHROOM2 RHOXF2B TMEM31 BCOR VAMP7 SPANXN2 MAGEC1 WDR13 FMR1NB PLS3 TAF7L USP51 UBE2A PABPC5 TRO ACE2 MAGEA11 GPR174 IGBP1 TCEAL2 GNL3L RBM10 SRPX EGFL6 RTL4 ZFP92 FAM47B PNCK BGN ALG13 ARMCX5 PWWP3B ATRX PRRG3 PPP1R3F MAGT1 P2RY4 RAB40A MAGEE1 RHOXF1 G6PD UPRT PASD1 SHOX AMMECR1 XG PRKX EMD ENOX2 NAP1L2 NRK BCORL1 FAM133A KLHL13 SLC6A8 CCDC160 UBQLN2 SOWAHD IL1RAPL1 HUWE1 RIPPLY1 OPN1MW2 CITED1 CPXCR1 SYP DRP2 SMARCA1 ZNF75D HEPH MOSPD1 SMC1A MAMLD1 TSPYL2 ATP1B4 STK26 LDOC1 SASH3 CT83 SLC25A43 VCX3A ITIH6 PRAF2 MAGIX OPN1LW FUNDC2 FHL1 AKAP4 NXF2 AKAP14 CD40LG HTATSF1 TMSB15B DNASE1L1 PCDH11X PDZD4 ZNF41 UBE2NL P2RY8 DCAF8L2 NUDT11 FOXR2 HTR2C PDHA1 FTSJ1 GLA TCEAL3 RTL9 ZMAT1 OTC RAB39B PGAM4 ARMCX1 YIPF6 MSL3 AP1S2 ZNF674 SPANXN3 ATP7A RTL5 TMEM255A GK SLC25A5 PRPS1 TCEAL4 DUSP9 PPP2R3B NHS EZHIP CNGA2 BEX4 LAMP2 SLITRK4 ZBED1 ZNF185 XAGE3 F8 PNPLA4 CTPS2 DHRSX GSPT2 ERAS SPANXN4 NEXMIF GAGE12H S100G SLC25A14 ITGB1BP2 FATE1 RPL36A TCEAL6 PIR FAM9B KCNE5 MID1 SPIN2A GPC4 INTS6L TMEM35A LAS1L TBX22 IL9R BMP15 LANCL3 HDX SPANXC CA5B WWC3 TRPC5 BRWD3 RAB9B FAM120C TAF1 EOLA1 MAGED2 CSAG1 IL3RA RTL3 PRRG1 MAGEA12 ZRSR2 RNF128 XAGE5 SSX5 TBC1D8B FMR1 PHF8 PORCN VSIG4 RTL8B MAGEA1 EOLA2 PLXNA3 COL4A6 TLR8 ARMCX4 SLC10A3 KDM6A PAK3 CAPN6 MTMR8 NDUFB11 MAP3K15 ZBTB33 ZNF630 DKC1 TEX11 MTM1 MAP7D3 MID2 PNMA6A MAGEA4 SSX7 FRMD7 GPR50 RENBP VCX2 CYBB IGSF1 KRABD4 TKTL1 ARSL DCAF8L1 NLGN4X ZNF275 CLDN2 RNF113A DIAPH2 ARHGAP4 RAB9A PLXNB3 PHKA1 GUCY2F DDX3X IL2RG UPF3B OFD1 BCLAF3 NUDT10 NXF3 STS ADGRG2 AWAT1 CBLL2 CACNA1F DUSP21 ADGRG4 CLIC2 OR13H1 FGF13 GPC3 PDK3 CLCN5 GAB3 MAGEB1 TIMM17B CD99 ATP2B3 USP11 TAB3 MAGEB6 RAB33A RTL8A PUDP ZNF711 RIBC1 ARAF GLRA2 DCAF12L2 LONRF3 APOOL TRMT2B HMGB3 USP9X ZCCHC13 SLC9A7 PNMA3 MTCP1 SH3BGRL FAM9A CSF2RA YY2 FAM199X ESX1 PHEX TCEAL5 NUP62CL KLHL15 MAGEB16 TSC22D3 TMEM185A ZMYM3 KLF8 IL13RA1 CSTF2 HDAC8 EIF2S3 UBA1 ARHGAP36 NXT2 PLAC1 MECP2 MSN GPR82 PAGE1 ARHGEF6 MAGEB3 MED14 ASMTL ZCCHC18 ZCCHC12 H2BW1 IL1RAPL2 PLCXD1 AR ARHGAP6 RADX CCDC22 PAGE5 APEX2 BEX1 BEND2 ACTRT1 BCAP31 NDUFA1 IDS CXorf58 AVPR2 NALF2 MID1IP1 KLHL34 RAB40AL TREX2 MBNL3 PQBP1 CXorf65 MAGEB10 GYG2 SAGE1 BMX SLC25A6 DGAT2L6 SPANXD CYSLTR1 SLC7A3 SUV39H1 CT47A6 DIPK2B FTHL17 PHKA2 MAGEB2 RTL8C IQSEC2 LHFPL1 SH3KBP1 ZDHHC15 SCML1 NR0B1 ASB11 BRCC3 F8A1 L1CAM SHROOM4 TCEANC HS6ST2 IDH3G TMEM187 NDP SRPK3 CDK16 ATP6AP2 SPANXN1 RAI2 EDA2R NXF2B CEP290 BRS3 GPM6B ZC4H2 PBDC1 PHF6 RP2 ASB12 GAGE10 CLCN4 MORC4 FAM3A ABCD1 MPP1 NAP1L3 MAGED1 MAOA ARSD RPL10 TMSB4X DOCK11 CENPI LAGE3 AMER1

Column: NIHMS838612-supplement-supp_tables.xlsx-Table_S8-Unnamed_1
Caption: across 21 tumor types from The Cancer Genome Atlas (TCGA) and Broad Institute datasets (**Supplementary Table 1**)
Genes (59): EIF1AX ZFX OFD1 ZRSR2 RPS4X EIF2S3 UBA1 AVPR2 GAB3 ARHGAP4 GPM6B PIR XG ARSD NLGN4X NAP1L3 FAM9C RBBP7 SH3BGRL KDM5C PUDP CD99 SMC1A PLXNB3 MAOA SLC25A6 DUSP21 ARSL DHRSX SYAP1 ANOS1 KDM6A RAB9A MSL3 GPR143 IKBKG CTPS2 CA5B PNPLA4 CLTRN STS RIBC1 L1CAM ZBED1 PRKX CDK16 TBL1X PLCXD1 IL9R SYTL4 GYG2 ALG13 DDX3X RENBP AP1S2 SHOX USP9X FUNDC1 ASMTL

Column: NIHMS838612-supplement-supp_tables.xlsx-Table_S8-Unnamed_2
Caption: across 21 tumor types from The Cancer Genome Atlas (TCGA) and Broad Institute datasets (**Supplementary Table 1**)
Genes (16): DDX3X EIF1AX KDM6A NLGN4X SOX3 RPS4X TSPYL2 USP9X RBMX TXLNG ZFX TBL1X AMELX PRKX KDM5C HSFX1

Column: NIHMS838612-supplement-supp_tables.xlsx-Table_S8-Unnamed_3
Caption: across 21 tumor types from The Cancer Genome Atlas (TCGA) and Broad Institute datasets (**Supplementary Table 1**)
Genes (32): EIF2S3 TXLNG PABIR2 ATRX RPL10 HCFC1 HSFX1 AMELX ZFX TBL1X PRKX UBA1 OTUD5 HUWE1 RBMX ZRSR2 EIF1AX OFD1 TSPYL2 NLGN4X MECP2 MXRA5 DDX3X RBM10 THOC2 SOX3 PHF6 HMGB3 USP9X KDM5C RPS4X KDM6A

Column: nihms838612.nxml--Gene
Caption: frequently in male cancers (P<0.0001 compared to zero of 18,055 autosomal or PAR genes; **Table 1**)  Genes with significantly (FDR<0.1) increased male (M) : female (F) mutation ratio identified by permutation analysisSignificance values are based on deviation of the observed mutation incidence in a specific gene relative to that expected in a given set. This approach normalizes to the number of male and female cancers (and to the number of X chromosomes), and to the background mutation incidence in male and female cancers in a given setATRXCNKSR2DDX3XKDM5CMAGEC3GeneKDM6A
Genes (6): DDX3X KDM5C ATRX MAGEC3 CNKSR2 KDM6A
